Paper: PMC8353315
Source: Rummagene, which extracts columns of genes from supplementary tables. Genes are given as human symbols even where the study used another organism, and not in the table's order.

Column: main.nxml--DIAMOnD_gene
Caption: al., 2015; Maiorino et al., 2020. We measured the p-value and obtained a curve (**Table 6**)  Hypergeometric p-value of the DIAMOnD module at each iteration for gentamicinDCNABCA1LONP2DPP8ATF2AHSGS100A10RAD18ITGB1ITGA3PDIA3ITGA2VHLSLC3A2HADHBCANXGPC1CLUEGFRITGB4CALUHSP90B1MYL12ACOX2COX4I1CYC1HADHACOX7CNDUFA9COX7A2LUQCRC2VDAC3PDHBNIPSNAP1NDUFS8C20orf24COA3NDUFS1UQCRC1TOMM5ATP5C1ANKRD34CNDUFV1UQCRQZNF782NDUFS2NDUFS3NDUFA4TOMM40VDAC2SCCPDHNDUFS7COX7A2NDUFS5PHB2MTCH2PDHA1CORO1CBCKDHAATP5BTOMM22MGST3IMMTVDAC1OGDHPCCBATP6V1ANDUFA8PHBCOX6CNDUFB9COX5AACTBNDUFB10ATP5OP4HA1APOENDUFB8PORAGPSLRRC59SFXN1CYB5R3ATP5A1NDUFS4UQCRHNDUFV2NDUFA12EMC2HMOX2LRPPRCNNTASPHEMC8ATP2A2ATP6V1B2RCN2LACTBNDUFA5RAB7ACPT1AEMC4MINOS1ATP5F1ATP5HC15orf48UQCRBSLC25A24LONP1TPP1EEF2ARMCX3GOLT1BNDUFS6SLC25A3OCIAD1AIFM1COX8ATFAMVCPTUFMMGST1CYB5R1COQ9GBASVAPANDUFA6NDUFB11HSPD1NDUFA2NDUFB7ICT1ATP5LNDUFA13NDUFB5AFG3L2NDUFA11NDUFB4RPN1ATP6V0D1ATP1A1COX14HK1SDHATIMMDC1BCKDHBSLC25A13ATP6V1E1ADRB2EGLN3STOML2COX15PRDX3NDUFA3RAB1AATP1B1COX6B1LMAN1BCAP31NDUFA7NDUFB1MMGT1MRM1SCO1CHCHD3OCIAD2USMG5TRMT61BLETM1ACOT9PDK1SLC25A20ATP5JUNC93B1DDOSTAGR2UQCRFS1ZNF598ATP1B3P2RY6RPN2SAMM50VAPBNDUFB3NDUFV3NDUFA10SOAT1GNG5PTGES2ESR2CISD3ATP5J2ATP5DATP5ISLC15A3STOMMTCH1ACAD9NDUFAF3NDUFAF4
Genes (200): ATP6V1B2 ATP5PD LMAN1 NDUFB11 PRDX3 LACTB PHB1 OGDH RAB5IF RPN1 TOMM40 LETM1 VDAC1 SLC25A3 COX7C NDUFS4 OCIAD2 S100A10 MTCH2 EGLN3 NIPSNAP1 NDUFV3 MICOS10 NDUFB7 RAB7A CYC1 TOMM22 ZNF782 AFG3L2 ATP6V0D1 EMC4 NNT MTCH1 NDUFA6 TPP1 UNC93B1 UQCRB SLC3A2 ATP6V1A APOE AGPS SLC25A13 ATP1B3 ITGB1 NDUFB4 SAMM50 SCCPDH SLC15A3 PHB2 NDUFA2 TRMT61B NDUFAF4 NDUFV2 TFAM NDUFA11 MRM1 ACTB ATP5PB POR MGST1 RAB1A LRPPRC CALU UQCRH GNG5 COA3 VHL NDUFB3 VAPB NDUFA7 ATP2A2 ATP5MK ATP5MF PTGES2 SCO1 LONP2 CORO1C TIMMDC1 SDHA UQCRC1 COQ9 ITGA2 COX5A ESR2 COXFA4 NDUFS6 NDUFS2 ATP6V1E1 ARMCX3 UQCRQ NDUFA5 NDUFV1 SLC25A24 ATP5MG MRPL58 GPC1 NDUFA8 COXFA4L3 ANKRD34C NDUFB9 UQCRC2 ATP1A1 ASPH NDUFS8 ACAD9 ATP5PO SOAT1 CHCHD3 CISD3 CPT1A PDHA1 GOLT1B NDUFB1 VDAC2 EMC8 COX8A ADRB2 ATP1B1 NDUFB10 TUFM PCCB SFXN1 NDUFA12 COX6C AGR2 DDOST NDUFB5 TOMM5 BCKDHA BCKDHB EGFR COX15 MMGT1 ATP5PF ATP5F1B CYB5R1 COX14 BCAP31 PDK1 DPP8 ATP5ME PDIA3 PDHB CANX COX7A2L ACOT9 IMMT HK1 NDUFS1 HSP90B1 UQCRFS1 SLC25A20 NDUFS5 VCP ZNF598 ITGA3 VDAC3 NDUFA10 NDUFA9 NDUFAF3 NDUFA3 DCN NDUFS7 CLU HSPD1 ABCA1 NDUFA13 ITGB4 OCIAD1 STOML2 EEF2 COX7A2 RCN2 VAPA AHSG LONP1 P2RY6 COX4I1 LRRC59 HADHB HADHA ATF2 NDUFB8 MGST3 STOM RAD18 NDUFS3 MT-CO2 COX6B1 NIPSNAP2 HMOX2 EMC2 ATP5F1D RPN2 ATP5F1C P4HA1 AIFM1 CYB5R3 MYL12A ATP5F1A
